Source: Rummagene, which extracts columns of genes from supplementary tables. Genes are given as human symbols even where the study used another organism, and not in the table's order.

Genes (21): DNASE1L3, PNP, RNASEH2C, DNASE2, STING1, AR, DOCK8, IFIH1, KRAS, SAMHD1, RNASEH2A, ACP5, ADAR, C2, STAT3, ISG15, RNASEH2B, PIK3CD, C4A, CYBB, MASP2
Column: PDI3-2-e67.nxml-TABLE_1-Disease

Paper: PMC12118181
